Paper: PMC13637150
Source: Rummagene, which extracts columns of genes from supplementary tables. Genes are given as human symbols even where the study used another organism, and not in the table's order.

Column: 12906_2026_5467_MOESM1_ESM.pdf-0-Gene_ID
Genes (39): TUBB1, ITGB2, CYTH4, CLEC7A, SLC11A1, CXCR2, FCGR2A, ITGAL, HLA-DRA, TLR1, PF4V1, C9orf72, ITGAM, HLA-DRB1, HYAL1, PF4, FCGR3B, HCK, KLRG1, S100A9, S100A8, NCF2, NFAM1, MEFV, CCL3, CXCR4, FPR1, FOS, CYBB, CXCR1, PPBP, FCGR3A, NCF1, ADGRE2, LYZ, TLR2, PTAFR, C5AR1, TLR8

Column: 12906_2026_5467_MOESM1_ESM.pdf-1-Gene_ID
Genes (43): ACTL10, AQP9, BCL11B, C14orf93, ATP6V1C2, C16orf54, ARHGAP4, C5, C5AR1, ARHGAP30, ADGRG3, ADA2, ARHGAP9, ADAM8, ARHGAP26, APBB1IP, ATP2A3, AREG, PGCKA1, B4GALNT3, ADGRE2, CFAP68, C11orf21, C9orf72, ACER2, ATF7IP2, C17orf107, ARHGAP25, SHOC1, C11orf16, AOAH, APOBR, ASB9, ANKRD44, BST2, C1QL4, ALPL, APOM, C1QTNF4, BIN2, ALOX5, BTK, ARL9

Column: 12906_2026_5467_MOESM1_ESM.pdf-2-CATSPERG
Genes (10): CCDC180, CCDC138, CCL3, CCIN, CAVIN2, CCL5, CCDC88C, CCER2, CCR2, CCL7

Column: 12906_2026_5467_MOESM1_ESM.pdf-3-CCR7
Genes (55): CXCR2, CYP4F3, DNER, CD302, CX3CR1, DNAJC28, CFHR1, DYSF, CENPC, CLEC7A, CTRB2, CYBB, DOK2, CEACAM4, CYTIP, CYTH4, CD99, CHAD, CEBPA, CEACAM21, CD5, EPCAM, COLGALT2, DAPP1, CXCR4, CD33, CD53, ELMO1, EFCAB6, CHRDL1, CD3D, CYP26B1, CXCR1, DPEP2, CSF2RB, CTSW, CGREF1, CD74, CLDN20, CD3E, DIO1, DEF6, CD93, CST7, CHST1, CD52, DOCK8, COL11A1, CD38, CHRNB2, CNTFR, CFAP69, CSF3R, CR1, CLEC2D

Column: 12906_2026_5467_MOESM1_ESM.pdf-4-EPHA1
Genes (56): FGFBP3, IFT74, FAM187A, FCGR2A, FGR, HCK, HOXA3, FGD2, FBXL22, HLA-DRA, FCGR3B, IFITM1, FLRT3, FCRL1, HLA-DRB1, HCRTR1, FXN, GIMAP4, GRAP2, F13A1, FCN1, IGFBP2, GCA, GTF2IRD2B, GPR141, FAM89A, GK, GPRIN3, GPR160, FAM228A, GLUD2, FGD3, EPHX4, GCNT4, GTF2H2, HK3, FCAR, NIBAN3, GLT1D1, HCLS1, HPD, EVI2B, HOXD3, FYB1, IFI44L, FAM221A, FPR1, FFAR2, GUCY1B1, FCGR3A, FPR2, FOS, GIMAP6, FGL2, IFI6, HYAL1

Column: 12906_2026_5467_MOESM1_ESM.pdf-6-IGFN1
Genes (9): IL2RG, IL1R2, IL16, IQGAP2, IKZF1, IKZF3, INPP5D, IL1A, IGSF6

Column: 12906_2026_5467_MOESM1_ESM.pdf-7-KCNA3
Genes (33): LRRK2, KCTD19, LOC102723728, LCP2, LRRIQ3, LCK, LDAH, KIT, LILRB2, LRRC69, KCNMB4, LAPTM5, LSP1, LST1, LVRN, LHX4, LRRN3, KRTCAP3, KLRG1, LYZ, LRRC36, LRRC19, KCNIP4, LRRC25, KRT80, LILRA2, RESF1, LOC107985149, CFAP91, KDM7A, LRCH2, KIAA0040, IRAG2

Column: 12906_2026_5467_MOESM1_ESM.pdf-8-MBP
Genes (56): PF4V1, PF4, POU2AF1, MEFV, OXTR, PDE3B, PTAFR, NPIPA8, MYO15A, PLEK, PPP1R16B, NCF1, PLCB2, NRCAM, PECAM1, MNDA, MXD1, NLRP3, NCAM1, PTGER3, NUP210, PCDHB9, OAS1, PTP4A3, MLLT3, NOSTRIN, PRKCB, P2RY13, MGAM, NLRP6, NBPF10, NCF2, PCDHGA7, PPBP, PLPPR5, OVGP1, PHOSPHO1, MPEG1, PDZK1, MYH6, OR52B6, MTHFS, MYO5B, PLCB1, PIK3R5, NFAM1, OAS2, PRF1, PADI2, NLRP12, PI3, PRSS48, PRAM1, NTSR1, MRAP, MYH7

Column: 12906_2026_5467_MOESM1_ESM.pdf-9-RAB11FIP4
Genes (52): SHISA2, SEMA4A, TAGAP, RASD1, SASH3, SNX10, SGIP1, SPDYE6, RAB37, RHBDL1, ST6GAL2, SH3BGRL2, SLC12A5, SLC27A2, SPI1, SLX1B, SIAH3, S100A9, SLA, SLC5A9, SCML4, RGS2, SLC16A14, RXRG, S100A8, SFMBT2, RAPGEF4, SPN, RAB44, SPRY3, RAB40A, RASA4, SRGN, SLC25A6, ST8SIA4, SPOCK2, SDR39U1, SVEP1, SORL1, RASSF2, SELL, RIMS2, SLC11A1, SMLR1, RIPOR2, RCSD1, SYT15, SAMSN1, SIGLEC15, SERPINA1, SYK, RGS18
